Gene lists read by software from the paper's tables and supplementary files (Rummagene). Names were converted to human gene symbols, whatever the organism studied; row order is not kept.

Genes (30): AR, HDAC1, NTRK1, RAB5A, HDAC3, RAB21, RBBP4, AKT2, TUBB3, AKT1, DCC, OCRL, DVL2, TRAF6, PIK3R1, CDON, HDAC2, PRKCZ, RUVBL2, RBBP7, INPP5B, APPL1, ADIPOR1, EGFR, TGFBR1, FSHR, GIPC1, APPL2, INSR, ADIPOR2
Column: v1.xml-Table_1-ID

Paper: PMC5844352
